Paper: PMC10659487
Source: Rummagene, which extracts columns of genes from supplementary tables. Genes are given as human symbols even where the study used another organism, and not in the table's order.

Column: media-7.xlsx-GO_pathway_coassociation-Unnamed_2
Caption: 5. To construct gene co-expression networks, cardiac tissue samples from 177 failing hearts and 13**6**
Genes (8): SYNM, CCDC141, MFHAS1, TNKS, TTN, PRKRA, IGF1R, PLEKHA3

Column: media-7.xlsx-GO_pathway_coassociation-Unnamed_3
Caption: 5. To construct gene co-expression networks, cardiac tissue samples from 177 failing hearts and 13**6**
Genes (9): PLEKHA3, PRKRA, TNKS, PDE11A, MFHAS1, IGF1R, TTN, CCDC141, RBM45

Column: media-2.xlsx-PLINK_LVMi_-_Mapped_Genes-Unnamed_1; media-2.xlsx-PLINK_LVM_-_Mapped_Genes-Unnamed_1
Genes (9): PDE11A, TNKS, FKBP7, RBM45, PLEKHA3, PRKRA, PJVK, TTN, CCDC141

Column: media-2.xlsx-PLINK_LVMi_-_Mapped_Genes-Unnamed_8; media-2.xlsx-PLINK_LVM_-_Mapped_Genes-Unnamed_8
Genes (10): PLEKHA3, CCDC141, PRKRA, FNDC3A, TNKS, PDE11A, TTN, FKBP7, RBM45, PJVK

Column: media-2.xlsx-BOLT-LMM_LVMi_-_Mapped_Genes-Unnamed_1
Genes (7): PRKRA, CCDC141, PLEKHA3, FKBP7, TTN, PJVK, SIL1

Column: media-2.xlsx-BOLT-LMM_LVMi_-_Mapped_Genes-Unnamed_8
Genes (8): PJVK, PLEKHA3, CCDC141, FKBP7, SIL1, TTN, PRKRA, FNDC3A

Column: media-2.xlsx-BOLT-LMM_LVM_-_Mapped_Genes-Unnamed_1
Genes (20): EBF4, CWC27, PLEKHA3, EMC2, NOP56, PJVK, B3GALT1, EIF3E, EDDM3A, CCDC141, FKBP7, SIL1, RSPO2, SPOCK1, RNF180, IDH3B, TTN, PRKRA, PIBF1, PTPRG

Column: media-2.xlsx-BOLT-LMM_LVM_-_Mapped_Genes-Unnamed_8
Genes (21): RNF180, TTN, FNDC3A, B3GALT1, PIBF1, EBF4, CCDC141, RSPO2, NOP56, PJVK, PLEKHA3, IDH3B, EMC2, FKBP7, PRKRA, PTPRG, SPOCK1, EIF3E, CWC27, SIL1, EDDM3A

Column: media-5.xlsx-Functional_annotation_results-posMap_gene
Genes (7): IGF1R, LSP1, TNNT3, TTN, CCDC141, PRKRA, PLEKHA3

Column: media-5.xlsx-Functional_annotation_results-eQTL_target_gene
Genes (6): TNNT3, FKBP7, MFHAS1, PLEKHA3, IGF1R, CCDC141

Column: media-5.xlsx-Genes-ensg
Genes (19): IGF1R, RSPO3, TNKS, RNF146, PDE11A, FKBP7, ECHDC1, LSP1, RBM45, SYNM, LYSMD4, TNNT3, PJVK, PLEKHA3, CCDC141, TTN, PRKRA, CLDN23, MFHAS1

Column: media-5.xlsx-Genes-symbol; media-5.xlsx-Genes-HUGO
Genes (20): PLEKHA3, PRR33, MFHAS1, RNF146, FKBP7, TTN, ECHDC1, LSP1, PRKRA, RBM45, TNKS, PDE11A, TNNT3, SYNM, IGF1R, CLDN23, PJVK, CCDC141, LYSMD4, RSPO3

Column: media-8.xlsx-TF_coassociation-Unnamed_1; media-8.xlsx-TF_coassociation-Unnamed_3
Genes (7): PLEKHA3, TNNT3, TTN, ECHDC1, CCDC141, MFHAS1, SYNM

Column: media-8.xlsx-TF_coassociation-Unnamed_2
Genes (10): RBM45, CLDN23, CCDC141, PRKRA, RSPO3, RNF146, ECHDC1, FKBP7, TTN, TNNT3

Column: media-8.xlsx-TF_coassociation-Unnamed_6
Genes (9): MYOG, MYBL1, MITF, TAL1, SMC3, NFKB1, HSF2, RBM20, SMAD4

Column: media-3.xlsx-GWAS-filtered_SNVs-Unnamed_4
Genes (104): IGF1R, CWC27, CCDC141, HLA-C, LRP1B, GRIK1, SEPTIN9, MUSK, LINC02210-CRHR1, EBF4, NDST2, ZNF501, UNC5C, OTUD7B, SP4, PTPRG, SPTAN1, KIRREL3, NCAM2, MICB, PWWP2A, FPR2, QTGAL, RNF180, HMCN1, CDKN1A, DEFB135, COBL, TRPC6, PRKAA2, SPI1, GPR139, POFUT4, AMPD3, RAPSN, RGS7BP, WNT3, CASQ2, ADAMTS16, LPAR6, CELSR1, NR1H3, PSMC3, MAP3K7CL, SPOCK1, PRKRA, PJVK, DDB2, MYRIP, TTN, MYBPC3, FBXL17, NCKAP5, FKBP7, PLEKHA3, PTK2, PPP2R5A, ADAMTSL3, SEC24C, CATSPERT, CFAP52, STX8, PLPP3, LOC400499, GMIP, SLC39A13, RB1, NDUFS3, TNNT3, GFM2, ATP13A1, ODAD4, CAMK2G, DEFB134, ARL17B, CELF1, SPDEF, RB1CC1, SYNPO2L, CEP126, LHFPL6, CHCHD1, PACC1, FBXW11, OTOGL, RCBTB2, LSP1, TTC1, NUDT3, VPS53, KCTD5, PSORS1C1, PDZRN3, MTCH2, PIK3C2B, SP100, MADD, RPS10-NUDT3, PLEKHM1, IRAG1, RNF152, C20orf203, BACH1, DST
